Gene lists read by software from the paper's tables and supplementary files (Rummagene). Names were converted to human gene symbols, whatever the organism studied; row order is not kept.

Genes (13): CD7, UTP4, CD9, CCR5, CCL4, CHEK1, CD244, ATF1, CCND2, ACADM, CCT8, ASCC1, CD160
Column: nihms783413.nxml--Exhaustion_78
Caption: as a distinct T cell program that partially overlaps with these T cell subsets (**Table 1**)  Distinct core genes drive TILN enrichment of tolerance and exhaustion gene sets. Core genes differ in the leading edges of the exhaustion [5] and tolerance [6] gene sets compared to the TILN versus PBMC analysis [4]. Leading edge genes (circled in Figure 2A) are the core genes that drive the enrichment score, which is statistically significant for both the exhaustion and tolerance comparisonsRRM2SGOL1SNNSPAG5TCF19TFRCTPI1XCL1ZRANB3

Genes (13): ELL2, HMGCS1, FYN, EVL, E2F8, ENTPD1, GZMK, ENG, EIF2S1, RETREG1, EEIG1, CIT, FOS
Column: nihms783413.nxml--Self-tolerance_35

Genes (13): IL6ST, IRF4, KLF10, ISG20, ITGA4, LBR, KPNB1, JAK3, IDH2, HSPA8, IFNG, LCLAT1, ITGAE
Column: nihms783413.nxml--Shared_4

Genes (13): NFIL3, PDK1, NRP1, OSBPL11, PELI1, NFKBIZ, NR4A2, NXF1, NDFIP1, NUCB1, MKI67, PBX3, MDFIC
Column: nihms783413.nxml--Unnamed_3

Genes (13): PLK4, RSAD2, SGK1, SELL, SDHA, SERPINB9, RNF11, PRKD2, RERE, PON2, PTPN6, SFMBT2, RPA2
Column: nihms783413.nxml--Unnamed_4

Genes (13): VAMP7, TCF7, ZFP36, UBR4, TACC3, TNFRSF1B, WNK1, SUPT4H1, ZFP91, SH3BGRL, SNRPB2, SS18, TTC3
Column: nihms783413.nxml--Unnamed_5

Genes (12): CHAF1B, H2AX, ANLN, CHST3, H2BC9, AURKA, FEN1, H2BC11, CD81, ADK, H2BC14, CENPA
Column: nihms783413.nxml--Unnamed_6

Genes (13): H2BC15, ITM2A, KIF11, KIF2C, MCM6, H3C4, RRM1, PIF1, RCC1, MCM2, PKM, RAD54L, MARCKSL1
Column: nihms783413.nxml--Unnamed_7

Genes (9): TPI1, SNN, ZRANB3, SPAG5, TCF19, TFRC, XCL1, SGO1, RRM2
Column: nihms783413.nxml--Unnamed_8

Paper: PMC4874257
